Gene lists read by software from the paper's tables and supplementary files (Rummagene). Names were converted to human gene symbols, whatever the organism studied; row order is not kept.

Genes (6): B2M, HMBS, IL10, IL13, IL17A, IL5
Column: ALL-77-870-s001.docx-1-Gene
Caption: (SciReq Inc., Montreal, PQ, Canada), as previously described, 15 , 16 see also Data **S1**  Data S1  Click here for additional data file

Paper: PMC9290649
